Paper: PMC13507306
Gene lists read by software from the paper's tables and supplementary files (Rummagene). Names were converted to human gene symbols, whatever the organism studied; row order is not kept.

Column: 41467_2026_75776_MOESM1_ESM.pdf-0-Suspicion_germline
Genes (6): APC, BRCA1, MLH1, MSH2, PALB2, TP53

Column: 41467_2026_75776_MOESM4_ESM.xlsx-Fig2-Hugo_Symbol
Genes (281): ABL1, ACVR1B, AKT1, AKT2, AKT3, ALK, AMER1, APC, AR, ARAF, ARFRP1, ARID1A, ARID2, ASXL1, ATM, ATR, ATRX, AURKA, AXIN1, AXL, BAP1, BARD1, BCL2L1, BCL2L2, BCOR, BCORL1, BCR, BIRC3, BRAF, BRCA1, BRCA2, BRD4, BRIP1, CALR, CARD11, CASP8, CBFB, CBL, CCND1, CCND2, CCND3, CCNE1, CCT6B, CD22, CD274, CD36, CDH1, CDK12, CDK4, CDK6, CDK8, CDKN1A, CDKN1B, CDKN2A, CDKN2B, CDKN2C, CHEK2, CIC, CREBBP, CRKL, CSF1R, CSF3R, CTCF, CTNNA1, CTNNB1, CUL3, CUL4A, CYP17A1, DAXX, DDR1, DDR2, DIS3, DNMT3A, EED, EGFR, EMSY, EP300, EPHA3, EPHA5, EPHB1, EPHB4, ERBB2, ERBB3, ERBB4, ERCC4, ERRFI1, ESR1, ETS1, ETV6, EWSR1, EZH2, FANCA, FANCG, FANCL, FAS, FBXW7, FGF10, FGF12, FGF14, FGF19, FGF23, FGF3, FGF4, FGF6, FGFR1, FGFR2, FGFR3, FLCN, FLT1, FLT3, FOXL2, FRS2, FUBP1, GABRA6, GATA3, GATA6, GID4, GNA11, GNA13, GNAQ, GNAS, GRIN2A, GRM3, H3-3A, HDAC4, HGF, HNF1A, HRAS, IDH1, IDH2, IGF1R, IKBKE, IKZF1, INPP4B, IRF2, IRS2, JAK1, JAK2, JAK3, JUN, KDM4C, KDM5A, KDM5C, KDM6A, KDR, KEAP1, KIT, KMT2A, KMT2C, KRAS, LRP1B, LYN, MAP2K1, MAP2K2, MAP2K4, MAP3K1, MAP3K13, MAPK1, MCL1, MDM2, MDM4, MED12, MEN1, MERTK, MET, MITF, MLH1, MRE11, MSH2, MSH3, MSH6, MTAP, MTOR, MUTYH, MYB, MYC, MYCL, MYCN, MYD88, NF1, NF2, NFE2L2, NFKBIA, NKX2-1, NOTCH1, NOTCH2, NOTCH3, NPM1, NR4A3, NRAS, NSD2, NSD3, NTRK1, NTRK3, PALB2, PARP1, PARP3, PAX5, PBRM1, PDCD1LG2, PDGFRA, PHF1, PHF6, PIK3C2B, PIK3C2G, PIK3CA, PIK3CB, PIK3R1, PIM1, PMS2, POLE, PPP2R1A, PPP2R2A, PRDM1, PRKAR1A, PRKCI, PRKN, PTCH1, PTEN, PTPN11, PTPRO, QKI, RAC1, RAD21, RAD50, RAD51, RAD51B, RAD51C, RAD54L, RAF1, RARA, RB1, RBM10, REL, RET, RICTOR, RNF43, ROS1, RPTOR, RUNX1, SDHA, SDHB, SDHD, SETD2, SF3B1, SGK1, SMAD2, SMAD4, SMARCA4, SMARCB1, SMO, SNCAIP, SOX2, SOX9, SPEN, SRC, STAG2, STAT3, STAT6, STK11, SUFU, TBX3, TENT5C, TERT, TET2, TFE3, TGFBR2, TMPRSS2, TNFAIP3, TOP1, TP53, TPR, TRAF2, TSC1, TSC2, U2AF1, VEGFA, VHL, XRCC2, ZNF217, ZNF703
